Paper: PMC6478743
Gene lists read by software from the paper's tables and supplementary files (Rummagene). Names were converted to human gene symbols, whatever the organism studied; row order is not kept.

Column: 41467_2019_9555_MOESM10_ESM.xlsx-Figure_5c-gene_id
Caption: summarized data can be accessed at https://research.themmrf.org/. ATAC-seq data is available under GEO accession GSE**1**  Source Data
Genes (537): SRM RPL37 IL1A ATP5MG PRMT3 TMEM126A TMEM220 SHPK PYROXD2 TPRKB TMEM176B AASDHPPT DCUN1D5 MRPL21 LSM5 MYC ERCC8 CISD1 BACC1 MAP3K14 AGPAT3 SDHAF1 NSA2 SNRPD2 TOR1B RPS4X NRG4 CXCL2 NOP16 LRRC34 MRPL39 PDCD2L UBLCP1 PLVAP USP2 UQCRB TIMM8B MRM2 BZW2 HLA-DRA PDCD2 RWDD1 CBY2 FAM20C LHFPL6 RPL34 DENND6B C5orf24 NCOA1 SDC3 METTL2B MRPL34 SDCBP DMAC1 HNRNPAB SLC40A1 MT2A EDIL3 TMEM176A REXO4 NOP10 CFAP210 PUM3 UFSP1 AK6 COX6C VWA7 MRRF FTH1 AFG2B PPP1R3G TNFSF13 WDR1 IGFBP5 SH3BP1 WNT16 AKT3 MSLN POLD2 PCM1 CCDC78 CARNMT1 ECE2 HAGHL TMEM121 MT1X EOGT FRMD4B TXN PAGE2B RAB15 ADAM10 HRH2 FARP1 MRPL32 RPS6 COPS2 KCP TRMT10C MIEF1 LRMDA EDC3 NUDT19 ABCB4 SLIRP KNSTRN CD3E GALK2 CENPW SPINK2 PALLD SLITRK2 SUSD1 HIGD1A CCNC MYO7A CNIH1 RPL7L1 KCNK7 SLC7A8 NDUFS6 RPS13 ZNF471 RPL21 MMP19 NUP93 LPL RPL39 ETFA MTREX PIK3R5 RPS15A NHP2 KATNBL1 SNRPD1 TNFSF4 ACP3 TMEM135 DDX31 RRP1 PROCR CDS1 MRPL3 TENT5A RNF14 CKS2 CCT6A DIS3L PDSS1 MRPS33 SENP3 COL5A2 ASCL1 DDX27 YWHAG TGOLN2 GAS1 GART PUS3 FAM216A SLC49A3 CCT8 NME1 ZBTB35 RPS24 IL10 ATP5MJ IRAK1 C1orf54 REXO2 HACD3 RPS16 PBLD NDUFS4 NDUFA8 URGCP CPAMD8 TNFSF9 SLC16A1 NDUFB5 CIAO2A ABCB1 BACE2 MRPS2 FAF2 OVOL3 PIK3C2B NLRP3 ABI2 BCAT2 CCDC171 TATDN1 CA5B NECTIN1 CNPPD1 IFT70A RPS23 TIMM9 MRPL42 WWP2 SERINC2 RPLP1 ALKBH2 TIMM13 ICE2 MLF1 SESTD1 SYCE1L AEBP1 RPS27L RPS5 CRIM1 LSM3 ASB5 ATP5F1C SIGMAR1 MDH2 TMEM126B NT5M AIM2 MIX23 FASTKD4 PFKP RPS29 PMP22 MRPS17 TNNT3 ZNF581 NIFK NOPCHAP1 PSMB5 C19orf12 EREG PDGFC ATP5F1E STRN TRMT5 NEURL1 ZNF43 USP49 RPS9 WDR5 UQCRH URM1 SPNS2 TEC ASMT GGT5 TNS2 BCL6B FAN1 BYSL WFDC2 C12orf75 USP13 TMEM125 EIF3J AUH CD5L ACHE RPS3A IFRD2 RPS25 TEX10 MT1F SLAMF8 IDH3A ATP5PF EMC4 POLR1G IGFBP3 IL18 RPS7 PCDH1 RPS14 FGFR1 RPF2 TAMALIN ALMS1 MT1E GATD3 SORD ZNF22 FIS1 ERBB4 FABP3 PAGE5 GRM4 MYO10 CFH BLTP1 XIRP1 LBH DPEP3 EXOSC4 RPS12 C9orf85 MRPS11 LANCL2 MRPL36 SAP130 ATP5PO LAMB3 NDUFB2 ZYX RABEPK SRPK1 LMNA CYCS RPS2 CXCL10 RPL35 IGFBP6 BTN1A1 RPL7A ZDHHC4 RPL22L1 MRPS6 ATP5MK AEN AVEN RPS19 DIMT1 GDF6 SDC2 TMEM267 NPW SNAPC5 GTF2A2 SOX2 MT1G MDK BUB3 COQ3 SLC9A3 PSMA3 NPM1 MRPL50 COXFA4 SLC35A1 LMCD1 CETP TSPAN19 GPI KGD4 NID1 PPIA MUC13 AHR PELI2 NDUFB6 CD109 MUC3A DOLK SNUPN DDX10 MTFMT STOML1 SRP19 BRIX1 ZCCHC10 RGS12 NR3C2 METTL8 ADSS1 RPLP0 MRPL14 SDHAF3 CAPRIN2 TGFBI POLR3G PSMA4 DDAH1 PFDN4 AMBN VDAC1 RAN EIF3E OGFRL1 RPL23 SNX7 COX7A2 NDUFV3 CD82 MTRES1 FSTL1 ENG NIPA2 SMIM11 PLAA HEPACAM2 EIF3M HSD11B2 PARVG EEF1B2 RPL7 HINT1 SLC19A1 HSD11B1 NIBAN2 RPS21 CD40 SLX9 SPARC CFAP68 SFXN5 NNT WDR3 PDCD5 COL6A2 DTD2 RPS8 RASL11B MCCC2 GEMIN7 NOL4L PSMG4 MRPL47 NTMT1 ILDR2 CD8B ATP5F1A SDHA IPO7 DNAH8 BTNL9 TBCA TF CDHR1 TMEM200A HPDL IL5RA RSL1D1 EPB41L2 APLP2 JAM2 DNAJC17 LDHB NT5C3A RPL22 PEAR1 CLPX HEG1 PLCH2 RPL32 RPL13A PLD4 EIF3B LMO3 NEMP2 UQCRQ NAGK IL7 BLOC1S5 NDUFAF4 PPA1 SFXN1 FZD8 COX7C UBL7 UQCRC2 RPL27 NRIP1 GPR137B INAFM2 SKIC8 RPL35A DDX56 LOXL4 FAM78A RPL31 PLSCR4 PPP5C GNA15 TNFRSF4 FASTKD1 KLHL2 DDN MAPK10 RPS18 FBXO22 AP5M1 ANXA5 RSL24D1 PLAC1 UQCC5 FMR1NB MCRIP2 SLC22A31 HIP1 TRUB2 SLC33A2 PXYLP1 NNMT MYO1G CTSW CCN1 RPL4 ZMAT3 RRP1B TTLL12 TFPT FASTKD3 KLHL36 PAK1IP1 UBE2G2 SEC61G NDUFB1 GFM2 SDHD EIF2S1 RPL9 COX7B PRKAR1B CXCL3 MRPL15 SGK1 ACAT1 RPL30 ECHDC1 APOE SFN SERPINF1 RCAN2 COX5A ARMC6 TNC SPMIP1 NRN1 HLA-DRB1 UBE3D EXOSC5 GPX3 MYCN CNTN4 ALDH1B1 ENTR1

Column: 41467_2019_9555_MOESM10_ESM.xlsx-Figure_5c-symbol
Caption: summarized data can be accessed at https://research.themmrf.org/. ATAC-seq data is available under GEO accession GSE**1**  Source Data
Genes (539): RPS24 GPI PSMG4 RASL11B GTF2A2 EEF1B2 FAM216A GART FIS1 EIF3E PSMB5 MRPL32 RPL7A NDUFS6 UBE2G2 PAGE5 PLSCR4 HSD11B1 MLF1 HIP1 TMEM126A UQCRB EIF3M MTREX PBLD NPW ENG FZD8 IDH3A WFDC2 RPL22 FSTL1 TRUB2 BCAT2 TNNT3 RPS25 NUP93 NDUFB5 ATP5PF RPS21 PDCD2L SLIRP LMCD1 ATP5MK BACC1 FARP1 CISD3 FASTKD3 IFT70A MRPL14 MMP19 NT5M PLVAP LDHB BACE2 PSMA4 CRIM1 MRPS2 RPS5 PPA1 UFSP1 IL7 RPL9 PDCD2 STOML1 KCP INAFM2 CNPPD1 GRM4 KLHL36 RPS27L RPL7L1 C1orf54 SLAMF8 MYO1G KGD4 SIGMAR1 KATNBL1 BTN1A1 ACAT1 CNTN4 TSPAN19 RPS29 FAM20C MRM2 RPLP1 NDUFB6 FAF2 SDHAF1 SDHD DDAH1 PLAC1 DOLK CTSW CNIH1 RCAN2 ATP5MJ IL5RA RPL22L1 RPL30 CETP DTD2 LHFPL6 USP2 PDSS1 TAMALIN JAM2 EMC4 AASDHPPT MRPL42 SLC7A8 PELI2 MAPK10 FMR1NB CXCL3 CENPW LRRC34 GEMIN7 RPL34 NID1 CCL4L2 PPP5C RPS18 LMNA MRPL3 EDIL3 HNRNPAB DDX56 OGFRL1 IL1A TEX10 RPL4 GALK2 PPIA NOL4L SUSD1 TRMT5 RPS19 ENTR1 C5orf24 RPS3A ASB5 CCDC78 UBLCP1 PLCH2 KLHL2 RPL7 TEC ATP5F1C MT2A SRP19 SLX9 ARMC6 NDUFAF4 CD109 NECTIN1 TPRKB EXOSC5 RPL32 AIM2 NT5C3A TNFRSF4 IGFBP5 METTL8 SLC35A1 NME1 CD8B EPB41L2 EOGT PXYLP1 CD40 NIBAN2 TOR1B TNFSF9 PRMT3 SHPK LBH RPS4X DNAH8 ZCCHC10 GFM2 MRPS11 RPS12 PALLD CCT6A NTMT1 WDR5 PFKP MRPL47 MRPL39 HIGD1A AUH ZNF581 SLC9A3 SLC40A1 MT1X PEAR1 SNRPD1 MYO7A IL18 NNT ZYX ADSS1 PYROXD2 NSA2 MAP3K14 NDUFB2 EDC3 NNMT WNT16 ECHDC1 TMEM176A ETFA GPR137B CCT8 DDX10 MYO10 DNAJC17 RPS16 SDHA SPINK2 ZNF471 TBCA RSL1D1 DIS3L PCDH1 UQCRQ RPL35A CD5L MYCN NRIP1 TNC ERCC8 MRPS33 URM1 SRPK1 CISD1 ABCB1 SH3BP1 SGK1 USP13 HPDL MYC ZDHHC4 NRG4 EREG RPF2 RPS6 ABCB4 GAS1 NOPCHAP1 CXCL10 GATD3 RGS12 NOP10 NCOA1 RAN RPS2 SDC3 NLRP3 NIFK LAMB3 RPS9 TRMT10C VDAC1 MRPS17 FTH1 POLR1G MRPL50 OVOL3 PIK3C2B APLP2 LRMDA DMAC1 TENT5A BCL6B DPEP3 CCL18 ATP5F1A STRN BTNL9 METTL2B ILDR2 SLC19A1 ABI2 SRM AHR TFPT GGT5 BLTP1 BYSL GDF6 DDX27 PRKAR1B NUDT19 UQCC5 SNRPD2 FASTKD1 MCRIP2 SFXN5 SENP3 VWA7 TMEM126B TF SFXN1 RPL31 LPL NDUFS4 PDGFC TMEM135 RPS23 FAN1 LOXL4 SLITRK2 SFN MT1F SOX2 MRPL36 FBXO22 SNUPN IGFBP6 SDCBP ZNF22 COL6A2 RPL27 EXOSC4 BZW2 PPP1R3G MTRES1 CFAP210 YWHAG MTFMT SPARC URGCP NHP2 SLC22A31 RPL13A SDHAF3 AGPAT3 WDR3 COX5A EIF2S1 CKS2 TNS2 ASMT NOP16 RPL21 POLR3G PARVG CAPRIN2 ATP5PO SDC2 BUB3 TIMM13 BLOC1S5 TAF9 MT1G HEG1 PFDN4 ANXA5 ATP5F1E MIX23 TXN PAK1IP1 RPL37 AEN TMEM176B FGFR1 ADAM10 ASCL1 HEPACAM2 MDK CBY2 DENND6B HLA-DRA REXO2 RPLP0 SNX7 IPO7 IRAK1 GNA15 DDX31 SPNS2 MSLN NEURL1 POLD2 ERBB4 FABP3 RPS13 PSMA3 UQCRC2 NIPA2 WWP2 RSL24D1 RPS7 PMP22 CD82 RPS14 SMIM11 CCNC AFG2B LSM5 FAM78A UBE3D MIEF1 REXO4 SERPINF1 RPS8 ALDH1B1 RPL35 TATDN1 AKT3 HINT1 SLC33A2 CXCL2 NR3C2 CDS1 APOE LANCL2 MRRF ZMAT3 PIK3R5 IGFBP3 SKIC8 ALMS1 WDR1 MT1E EIF3B CYCS RNF14 PDCD5 CIAO2A PROCR NPM1 PLD4 KCNK7 TMEM220 TMEM125 CFH CCDC171 AVEN CA5B UQCRH FRMD4B ATP5MG DDN TTLL12 TMEM267 COPS2 AMBN PUS3 ICE2 IL10 NEMP2 IFRD2 EIF3J SAP130 TNFSF13 RPL23 PAGE2B ALKBH2 BRIX1 AP5M1 TMEM200A NDUFV3 MRPS6 TGOLN2 SESTD1 HSD11B2 MCCC2 ZNF43 AEBP1 CARNMT1 SYCE1L CD3E TNFSF4 TMEM121 COX7A2 FASTKD4 RPL39 MUC3A C9orf85 COXFA4 RAB15 TGFBI DIMT1 CLPX RWDD1 SLC16A1 RRP1 PCM1 LMO3 MDH2 TIMM9 KNSTRN NDUFB1 MRPL21 ACP3 CPAMD8 SLC49A3 MUC13 C19orf12 HACD3 C12orf75 RRP1B SORD NAGK TIMM8B USP49 PUM3 PLAA ZBTB35 MRPL34 COQ3 NRN1 RPS15A GPX3 CFAP68 CDHR1 LSM3 SEC61G UBL7 HAGHL ACHE ECE2 NDUFA8 HLA-DRB1 DCUN1D5 CCN1 MRPL15 HRH2 COL5A2 RABEPK SNAPC5 COX7C COX7B COX6C SERINC2 XIRP1

Column: 41467_2019_9555_MOESM3_ESM.xlsx-IgL_translocations-SV2_GRCh37_gene
Caption: reads or by sequencing across the translocations breakpoint and were thus resolved to within **1**  Supplementary Data 1
Genes (38): SAMD7 PPCDC CCND3 ETS1 LIMD1 GLI3 RIPOR2 CCDC57 RCN3 IRF4 AFTPH IL16 NSD1 PHC3 SMG6 ERC1 GOLPH3L MAP3K14 SLC25A44 ODAD4 USP6NL ARHGEF17 CD40 TMEM108 SLC39A8 NSMCE2 PROCA1 BMERB1 DOCK8 SPG11 FZD6 USP49 NDST1 ARHGAP27 SERTAD2 MTDH POP1 FUT8

Column: 41467_2019_9555_MOESM3_ESM.xlsx-IgL_translocations-SV2_GRCh37_promoter
Caption: reads or by sequencing across the translocations breakpoint and were thus resolved to within **1**  Supplementary Data 1
Genes (10): FMNL1 SENP3 IL2RA NDST1 ARHGAP27 PROCA1 MEX3D SEC62 DENND5B CAP1

Column: 41467_2019_9555_MOESM3_ESM.xlsx-IgL_translocations-SV2_GRCh37_intron
Caption: reads or by sequencing across the translocations breakpoint and were thus resolved to within **1**  Supplementary Data 1
Genes (38): RIPOR2 ODAD4 AFTPH PHC3 SLC25A44 DOCK8 POP1 RCN3 NDST1 GLI3 ARHGAP27 LOC400499 MTDH SERTAD2 SAMD7 PROCA1 SMG6 CD40 IRF4 MAP3K14 USP6NL NSMCE2 FUT8 GOLPH3L NSD1 SLC39A8 CCDC57 LIMD1 IL16 ARHGEF17 USP49 CCND3 PPCDC ETS1 BMERB1 ZC3H11A TMEM108 SPG11

Column: 41467_2019_9555_MOESM3_ESM.xlsx-IgL_translocations-SV2_GRCh37_tsKg
Caption: reads or by sequencing across the translocations breakpoint and were thus resolved to within **1**  Supplementary Data 1
Genes (57): DDX27 MEX3D AFTPH MYC USP6NL SLC39A8 RIPOR2 PROCA1 SENP3 CCDC57 NCOA5 POP1 TFRC FZD6 CD40 FUT8 ZFAND6 ODAD4 IL16 SHLD1 ETS1 TNFSF12 SMG6 CAP1 LOC400499 MAP3K14 IL2RA SERTAD2 SAMD7 STAU1 CYP1A2 CCND3 ZC3H11A SPG11 IFNL3 DOCK8 RCN3 ARHGEF17 ERC1 PHC3 MTDH SLC25A44 NSMCE2 GLI3 PPCDC GOLPH3L USP49 NDST1 MCM9 ARHGAP27 NSD1 TMEM108 MOB3A BMERB1 LIMD1 IRF4 FCHSD2

Column: 41467_2019_9555_MOESM3_ESM.xlsx-IgL_translocations-SV2_GRCh37_tssKg
Caption: reads or by sequencing across the translocations breakpoint and were thus resolved to within **1**  Supplementary Data 1
Genes (50): MTDH FUT8 LIMD1 MOB3A ZFAND6 TMEM108 ZC3H11A SMG6 CCDC57 SPG11 GLI3 PHC3 NDST1 POP1 TNFSF12 IL2RA SENP3 AFTPH ARHGAP27 FZD6 ETS1 CAP1 MAP3K14 SAMD7 DOCK8 PPCDC DDX27 RCN3 NCOA5 SLC25A44 IRF4 NSD1 RIPOR2 ODAD4 CD40 PROCA1 IL16 CCND2 MEX3D ENSA USP6NL FMNL1 BLOC1S5 STAU1 ARHGEF17 BMERB1 SHLD1 MYC FCHSD2 CYP1A2

Column: 41467_2019_9555_MOESM3_ESM.xlsx-IgL_translocations-SV2_GRCh37_tsSymbol
Caption: reads or by sequencing across the translocations breakpoint and were thus resolved to within **1**  Supplementary Data 1
Genes (57): SAMD7 CCDC57 SRGAP2 SHLD1 ARHGEF17 NSD1 FZD6 POP1 LIMD1 USP49 GLI3 ARHGAP27 SLC39A8 IFNL3 MYC ETS1 PHC3 TNFSF12 TFRC PPCDC BMERB1 ODAD4 USP6NL MOB3A CYP1A2 SPG11 STAU1 SENP3 NSMCE2 NCOA5 AFTPH SERTAD2 GOLPH3L ZFAND6 IL16 CD40 DOCK8 MCM9 IRF4 RCN3 PROCA1 MTDH ZC3H11A TMEM108 DDX27 IL2RA SLC25A44 MEX3D NDST1 FUT8 SMG6 RIPOR2 CAP1 MAP3K14 ERC1 CCND3 FCHSD2
